Paper: PMC11515740
Source: Rummagene, which extracts columns of genes from supplementary tables. Genes are given as human symbols even where the study used another organism, and not in the table's order.

Column: 13062_2024_544_MOESM4_ESM.xlsx-Disulfidptosis_gene-Gene
Genes (24): MYH10, GYS1, ACTB, OXSM, NDUFA11, NUBPL, RPN1, MYL6, FLNA, PDLIM1, CD2AP, CAPZB, MYH9, SLC3A2, INF2, IQGAP1, NCKAP1, LRPPRC, FLNB, SLC7A11, TLN1, ACTN4, NDUFS1, DSTN

Column: 13062_2024_544_MOESM5_ESM.xlsx-DEG-id
Genes (863): TMSB15A, NCOA7, KRT4, ARHGEF2, SCNN1A, TMOD1, MPP2, TMEM106A, NOTCH1, MYOCD, TCN2, ATP2A2, HEPH, SORBS1, ITIH5, ADAM22, IL33, PLCL1, IL18, FBLN5, SULF2, EPHB6, PCOLCE2, DSC3, PRUNE2, CYP4B1, MYCBP2, DDR2, SIRPA, LDB3, TCF4, MAML2, ADRA1A, STARD8, LDB2, CXCL17, HSPG2, TCEAL2, VSIG2, ITGA7, PCDH10, CPA3, CAV2, FZD7, MX1, STOM, CCBE1, ENPP2, NDP, SLC24A3, CFLAR, SLC8A1, LGALS1, HPSE2, LAPTM5, CFH, ADAMTS8, DACT1, PIP5K1C, VPS13C, INMT, ANTXR2, AOC3, MMP7, ITPRIP, SYT11, NCAM1, FBXO32, SGCA, HSPB7, ACTA1, FGF7, XPC, CSPG4, SLCO2A1, ITGB4, PAGE4, ARMCX1, DEFB1, SYNE1, FREM2, JUNB, FILIP1L, BCL2, CLDN1, PCDH17, GJA1, CP, MID1, CAP2, TBC1D1, DPYD, NR4A2, CCDC136, IL4R, SLIT3, LTBP1, ETS2, LAMC1, LTBP4, SOCS3, GLT8D2, LEPR, FXYD6, NDRG2, TRIM29, SMG6, CRYAB, CLIP4, ITGA1, CD207, SRD5A2, WFS1, ETV5, NDE1, MSN, ZNF516, PGM5, RBMS1, TEK, TSPAN7, ANXA6, JPH4, MBNL2, SPRY1, TCF7L1, TIMP3, ZNF532, COL14A1, EFEMP2, CDH3, MMP14, AMACR, SLC2A3, RFTN1, ZFP36, RARRES2, TSPAN18, HEG1, MOXD1, SLC16A5, GNAI2, TNS1, SYTL4, NELL1, MARVELD1, CACHD1, RND3, GSN, TFCP2L1, ASB2, THBS1, PDLIM7, RARRES1, EMP1, CYP1B1, CSRP1, PDGFRB, MASP1, ANO1, SDC4, SCRN1, OLFML2A, PCP4L1, SFRP2, MPRIP, SMTN, TGFB2, LCN2, CRISPLD2, JAZF1, FGF2, ACACB, GRK5, CTSB, PCDH7, CXCL2, CD38, TGFBI, ROBO1, ABCA8, EMP3, CEBPD, IL6, DNAJB4, CBX7, STOX2, ACTA2, HOXD13, PRKCA, ATP2B4, SLC16A2, ROR1, DENND2A, TIMP1, EFS, PLEKHA2, CNN3, CRYBG3, EYA1, CRABP2, PLEKHO2, CMIP, DAPP1, ACTN1, PCP4, CHD9, GAS6, LAYN, ITGA8, MRC1, RGS7BP, EPAS1, PLN, NR2F1, PDZRN4, HSPB8, SPARCL1, TPSB2, ID3, WFDC2, PRICKLE2, KRT17, FLNC, SAMD9L, NFE2L1, SERPINE1, ADAMTS1, PPARGC1A, ANKFY1, COL6A3, MFGE8, EGFLAM, DUSP1, HOXD10, PTGIS, COL17A1, RERG, MKX, ID1, SERPING1, IRS1, ZNF185, PRNP, FN1, IGFBP7, TMEM200B, TRPC4, COCH, PDE5A, AFAP1L2, LRRC32, ARHGEF17, P2RX1, CCL21, HOXD11, KRT15, SPTBN1, GPM6B, SEMA3D, GTPBP6, COL6A1, FBLN2, ADCY3, FBLN1, RUSC2, ACTC1, TPSAB1, SH3PXD2A, SYNPO2, GNAO1, CFB, ACTN4, COL15A1, CD44, MSMB, CPXM2, FAM13B, CFD, RAB9B, DES, NEXN, SH3BGRL, DLG5, MYH11, CORO1C, PBX1, RGS1, NUDT8, UPK1A, EPB41L2, CDC42BPB, FOSB, MFAP4, CCDC69, TNS4, PDGFRA, CNN1, ACTG2, KANK2, SPEN, ABCB1, KCTD9, FHL2, PAPSS2, SERPINB11, QSOX1, MAP1A, ADAMTSL3, VCAM1, COL5A1, TNFRSF1B, IER3, SLC12A4, KANK1, PAMR1, KIT, DNAJB5, SULF1, ST6GALNAC2, C1QTNF1, ARHGAP23, AXL, CD248, ITGA9, TSHZ2, CD40, MYH9, UBA7, FST, NES, FRMD6, AOX1, ZFP36L2, CLIC4, SELE, NUAK1, LMO4, PIGY, SRPX, LMNA, C1S, LAMB2, ZFP36L1, SPRY2, TIMP2, DUOX1, ETS1, LPP, NHSL2, GSTM5, SERPINF1, MAMDC2, ELF4, FCHSD2, MMP2, LAMA2, PTGS2, PRELP, SMOC1, DENND5A, COL16A1, TNC, OGN, SLCO3A1, IGFBP4, CALD1, CHRDL1, CYP3A5, CKM, ZEB1, DPYSL3, PDGFC, SAMD4A, ELN, RCAN2, GABRP, ZCCHC24, XAF1, RBPMS2, PLTP, HSPB6, POLR2A, ANO6, SERPINB1, CFTR, SSPN, ANKRD35, PDLIM3, DUSP3, TP63, CACNA2D1, TLN1, TRO, FABP5, FAT4, IFI16, EHBP1L1, CACNA1C, A2M, IFITM2, SLFN11, MAT2A, SH3PXD2B, ABCC9, BMP4, OLFML1, ZNF827, SLIT2, AEBP1, NR4A1, FGFR2, SLC22A3, GABRE, MT1E, SLC22A17, MET, HTRA1, PDE4A, KLF5, CCDC80, PRKCB, PNCK, PROK1, ITGA3, ACSF2, ANGPTL2, SVIL, SLC2A5, LAPTM4B, LMCD1, VCAN, DAAM2, CAPN6, F2R, DUSP19, VAMP7, TRPC1, KLHL5, CCL19, MYOM1, VCL, CNN2, MXRA7, CNTN1, PCDHGC3, CCL2, APOBEC3C, TRIM22, RASL12, EGR2, CFL2, KRT19, DCBLD2, PROM1, APOLD1, BOLA2, FNBP1, VWA5A, TPM1, SELP, MAMLD1, CYGB, ARHGAP5, MACF1, ITGA5, LMO3, SPARC, GSTP1, UNC5B, FOS, LAMA4, COL3A1, SRGN, RGS2, NINL, KRT5, PPP1R12B, PCDH18, FOXF1, CERCAM, SGK1, SLC25A6, CH25H, DOK4, BHMT2, TMEM119, RASD2, DUSP5, LSAMP, KIAA1210, ROR2, PLSCR4, KRT13, ARHGAP10, GAS1, SLMAP, ADAMTS9, BIRC3, COL1A1, DPT, CACNA1H, CX3CL1, DYNC1LI2, PGR, VWF, SEC24C, NID1, CHST3, EGR1, PLCL2, SCNN1G, LMOD1, ANGPT1, AMOT, ASB5, ZYX, CERK, SFRP1, ALDH1A2, SNAI2, LPAR1, PAM, TAGLN, ARSJ, ZNF593, ELF1, GBP2, RHOJ, SLCO2B1, FYCO1, FAIM2, S1PR3, ZNF486, GSTM2, MME, PODN, KCNJ8, MESP1, FLRT3, TGFBR2, COL8A1, DYNC1I1, THBS2, GSTM1, CEACAM1, TGFB3, HMCN1, IGFBP5, RGL1, NELL2, NID2, NLGN3, SYNM, GBP4, PDLIM1, RAB34, LHFPL2, CSF1R, PI16, RNF150, NR4A3, DCHS1, SLC5A8, CYBRD1, PLS3, ACSL4, TIPARP, PJA2, GBP1, COL4A2, WFDC1, CCND2, JUN, GPRC5B, ITGB6, TGM2, AVPI1, SNCAIP, TGM4, SLC14A1, ANXA1, MITF, BTG2, SPOCK3, PKD1, CPAMD8, PHLDA1, CD177, S100A6, RORB, MAN1A1, PTGS1, NFASC, LTF, GPX2, PALLD, HLF, VIM, MYOF, HHIP, MT1A, PHLDB1, DENND4C, ANO5, SEMA3E, GFPT2, DDIT4, TMEM158, KLK12, GSTM3, OLFM4, EDNRA, BOC, GPC6, TNFAIP2, ANPEP, AHR, C1R, FCER1A, GPX3, POPDC2, SERPINB5, DKK3, KRT23, LRCH2, CD93, CRISP3, HEYL, MAOB, FMO2, KCNK3, FAM107A, TNFAIP3, CLU, GEM, MPDZ, SCARA3, CNTNAP1, EHD2, TBL1X, PPP1R3C, TINAGL1, MEIS2, PTGFRN, C7, FABP3, CCDC3, TACC1, DYSF, DUOXA1, DMD, AMOTL2, TGFBR3, ENO2, KRT14, ANTXR1, PARVA, PKD2, PTGDS, STC1, RAB31, ANGPTL1, DIO2, PRRG4, GATA3, FBXO17, C3, GNAL, KCNAB1, CLIP3, HMG20A, CYP27A1, LIMS2, RSPO3, ISL1, SLC46A3, NBL1, FERMT1, DTNA, CHRDL2, MEIS1, LAMB3, PLP2, FGFR1, LUM, TGFB1I1, AMY1C, GPX8, CLIC6, EFEMP1, EMILIN1, EFHD1, SETBP1, ITGB3, LRP1, ADCY5, RBPMS, ATF3, NEFH, IGFBP6, PDPN, LGALS3BP, CDH11, PRDM8, RAB23, JPH2, SDC2, FGL2, MRC2, ZEB2, MXRA5, CAV1, EDIL3, TSPAN2, CASQ2, DNAJC15, HS3ST3A1, FGD5, ITPRIPL2, INPP5D, ITPR1, OLFML3, SCGB1A1, CLASP1, APOL1, ANXA2, IRAK3, IFITM1, TPM2, LUZP1, TUBB6, ID4, PI15, S100A16, SPON1, NTN4, AKAP12, PMP22, OPTN, MT1G, MAP1B, COL6A2, IGFBP3, CTF1, DLC1, PLXDC2, ABI3BP, EGR3, SCUBE2, PFKFB3, FLNA, IL7R, SMAD3, MYLK, SLITRK6, TMEM51, ISLR, FBN1, CXCL13, DPYSL2, SYDE1, PYGM, EPHA3, ITGA2, TMEM47, PDK4, NPR2, PIGR, PPP1R14A, LTBP2, JAM3, COL4A6, LAMB1, PDGFD, TRIP6, PRRX1, RGN, FERMT2, DCN, NT5E, THSD4, TMLHE, BGN, DLX1, MAGT1, ROCK2, LPIN1, NRP2, KLK15, TCF21, ATP1B1, ARHGEF6, NGFR, DACT3, SHROOM4, COL1A2, MSRB3, PFKP, ATP1A2, RHOB, CPXM1, AKAP13, EDNRB, MATN2, CGNL1, KLF6, MYL9, AHNAK, HPN, ZNF423, COL8A2, INPP1, JAM2, CPA6, DLL1, AHNAK2, VANGL2, GPRASP1, MEF2C, PKP1, FHL1, IFITM3, RPRM, PTGER2, KCNMA1, COX7A1, ACOX2, MCAM, ADAM19, NFAT5, EPHA2, TBC1D2B, DKK1, WIF1, CES1, SATB1, BST2, MYADM, NAV2, SPSB1, VTCN1, ZRANB1, KCNMB1, FOXC1, PIK3R1, STAC, ASAP1, DST, GLI3, SPTAN1, CD74, SORL1, ARHGAP20, C1QTNF7, GJC1, TSHZ3, PTN, FHOD3, KRT7, MRGPRF, PRTFDC1, COL4A1

Column: 13062_2024_544_MOESM5_ESM.xlsx-RF-DEG-TNS1
Genes (86): PALLD, CDC42BPB, ARHGEF17, CCND2, TIMP3, CMIP, PHLDB1, SPTAN1, EHD2, GNAL, SYDE1, TGFBR3, COL4A1, LPP, ITGA5, PIP5K1C, TSHZ3, PTGIS, FLNA, EPB41L2, GLI3, ATP2B4, CAV1, ACTN4, NFE2L1, CHST3, LAMA4, RGL1, MYH9, HSPB8, LMOD1, CTSB, PCDH7, RBPMS, MYH11, CSRP1, EDNRA, RCAN2, SPON1, AOC3, MYADM, SMG6, NAV2, TLN1, ARHGAP23, ITGA9, FYCO1, ANTXR1, RAB31, APOBEC3C, TMLHE, TMEM106A, ITIH5, TIMP2, SVIL, TAGLN, GRK5, VCL, SYNPO2, SCARA3, DDR2, SH3PXD2A, ACTN1, COL4A2, CACNA1C, FERMT2, SLMAP, KANK2, PGM5, COL6A3, PRICKLE2, MSN, SLC24A3, SLC12A4, CBX7, AHNAK2, DKK3, ZCCHC24, SH3PXD2B, DPYSL3, GNAI2, GPRC5B, RUSC2, FLNC, JAM3, SORBS1

Column: 13062_2024_544_MOESM5_ESM.xlsx-Minimal_gene_set-id
Genes (64): SVIL, MYH11, TIMP3, RBPMS, ITGA5, ITGA9, EHD2, GNAL, FLNA, SLMAP, NFE2L1, PGM5, AOC3, TLN1, SMG6, APOBEC3C, PCDH7, TSHZ3, TNS1, FERMT2, DPYSL3, SPON1, MSN, CCND2, TGFBR3, AHNAK2, TAGLN, ITIH5, FYCO1, MYADM, ANTXR1, GLI3, SLC12A4, CHST3, JAM3, CBX7, SYNPO2, SCARA3, RGL1, DDR2, VCL, LPP, CAV1, FLNC, TMLHE, KANK2, SORBS1, ACTN1, SLC24A3, LMOD1, ZCCHC24, ATP2B4, SH3PXD2B, PRICKLE2, PALLD, HSPB8, EDNRA, CTSB, CSRP1, COL4A1, DKK3, GPRC5B, PTGIS, CACNA1C
